Paper: PMC8337125
Source: Rummagene, which extracts columns of genes from supplementary tables. Genes are given as human symbols even where the study used another organism, and not in the table's order.

Column: JO2021-3632576.nxml--Description
Caption: and UNC5A that had genetic alterations in more than 10% of patients (Figure 4(c), **Table 3**  The type and frequency of PIK3CA neighbor gene alterations in KIRC (cBioPortal)APCAPAR3ARPC1AARPC4CTNNA1CTNNB1DOCK2FGF1FGF18FGFR4FLT4GNAI2GNB1GUSBHBEGFIL12BIL13IL3IL5IL5RAIL9LCP2METMTORNCKIPSDNRG2PDGFRBPRKCDRHOASPRY4STAT2STAT6UNC5A
Genes (32): CCR7 CCR8 CD2 CD3E CD68 CD79A CD8B CTLA4 GZMB HLA-DPA1 HLA-DQB1 HLA-DRA IL10 IL13 IL17A IL21 IRF5 KIR2DL3 KIR2DL4 KIR2DS4 KIR3DL1 KIR3DL2 KIR3DL3 LAG3 MS4A4A STAT1 STAT4 STAT5A STAT5B STAT6 STIM1 VSIG4

Column: JO2021-3632576.nxml--Gene_symbol
Genes (32): APC ARPC1A ARPC4 CTNNA1 CTNNB1 DOCK2 FGF1 FGF18 FGFR4 FLT4 GNAI2 GNB1 GUSB HBEGF IL12B IL13 IL3 IL5 IL5RA IL9 LCP2 MET MTOR NCKIPSD NRG2 PDGFRB PRKCD RHOA SPRY4 STAT2 STAT6 UNC5A
